Paper: PMC10050155
Source: Rummagene, which extracts columns of genes from supplementary tables. Genes are given as human symbols even where the study used another organism, and not in the table's order.

Column: 41416_2023_2157_MOESM5_ESM.xlsx-MmCMS-A_template-HGNC_symbol
Caption: The RF method in the CMSclassifier package was designed for human samples and uses 27**3**  Supplementary File 3
Genes (455): A1CF, ABCA1, ABCA3, ABCB1, ABCC2, ACSL6, ADAMTSL4, ADGRB2, ADGRF1, ADGRG6, AGR2, AHNAK2, AKAP12, AKT3, ALDH1A2, ALDH1A3, ALDH1L1, ALDH3A1, ALPG, AMIGO2, ANGPTL2, ANK2, ANKRD1, ANO1, ANTXR1, ANXA6, AOAH, AOX1, AP3B2, APBB1, APLP1, APOE, APOL1, APOL2, AQP3, AQP5, AREG, ARHGEF17, ARID3A, ARL4C, ARMCX2, ARSJ, ASCL2, ATP1A3, ATP2A3, ATP2B4, ATP8A1, ATP8B2, AXL, BAG2, BASP1, BCAS1, BCAT1, BICC1, BIRC3, BLVRA, BMAL2, BMERB1, BMP7, BST2, C14orf132, C2orf72, CA12, CA9, CAB39L, CACNG4, CADM1, CALB1, CALB2, CAVIN1, CCL24, CCN2, CD55, CDH11, CDH2, CDHR1, CDHR2, CDIP1, CDX2, CEBPA, CEL, CFTR, CHP2, CHST11, CHST3, CKB, CLDN15, CLEC11A, CLIP4, CLSPN, CNTNAP1, COL16A1, COL18A1, COL4A2, COL6A1, COL6A2, COPZ2, CPLX2, CPNE7, CPS1, CRABP2, CREB3L1, CRIP1, CRIP2, CRMP1, CST6, CTSE, CXCL14, CXCR4, CYBRD1, CYP1B1, CYP24A1, CYP3A5, DACH1, DAPK1, DBN1, DDC, DKK1, DLC1, DMD, DPEP1, DPP4, DPYSL3, DRD2, DSC3, DTX3, DUSP4, DZIP1, EEF1A2, ELAPOR1, EML1, EMP3, ENGASE, ENO2, ENTREP2, EPHA4, EPHB6, EREG, ERN2, ETV5, EVC, F2R, FABP1, FADS2, FAM13A, FAM169A, FAM174B, FARP1, FBLN1, FBN1, FBXO2, FERMT2, FGFR1, FGFR2, FHL1, FILIP1L, FKBP10, FLNA, FLNC, FNBP1, FOSL1, FOXA1, FOXJ1, FRAS1, FSCN1, FST, FSTL3, FZD1, FZD10, GABRE, GAD1, GAL, GAS2L1, GASK1B, GCNT3, GEM, GGH, GLI2, GLI3, GLS2, GNE, GNG4, GPA33, GPC1, GPR176, GPRC5B, GPX3, GRAMD1B, GUCY2C, HDAC9, HDGFL3, HMGCS2, HSD17B2, HSPA2, HSPA4L, HSPB8, HSPG2, HUNK, ICAM1, ID1, ID4, IFIT2, IFIT3, IGF2BP3, IGFBP2, IGFBP6, IHH, IL1R1, IL1R2, INHBA, IRF1, ISG15, ITGA5, ITPR1, JPH2, KCNK1, KHDRBS3, KIAA1549L, KIRREL1, KLF4, KLK10, KLK11, KRT17, KRT20, KRT23, KRT6A, KYNU, L1CAM, LAMA2, LAMA4, LAMB2, LARP6, LBH, LCN2, LEF1, LGALS4, LOX, LOXL1, LOXL2, LRP4, LTBP1, LTBP3, LY6E, LY6G6D, LYZ, MAB21L4, MAOA, MAOB, MAP1A, MAP1B, MAP3K12, MAPK12, MATN2, MCC, MCTP1, MDFIC, MFGE8, MICB, MLPH, MME, MMP14, MOCOS, MPDZ, MPP1, MRAS, MRC2, MTCL1, MX1, MYH10, MYL9, MYO5A, MYRF, NALF1, NAV3, NIBAN1, NID1, NMU, NOTCH3, NOX1, NR1I2, NR3C1, NRP1, NRP2, NRXN3, NTSR1, NUAK1, OAS2, OASL, OBSL1, OLFM4, OLFML3, OLR1, OSMR, PADI2, PALLD, PAPPA, PBK, PCCA, PCDH7, PCDHGB5, PCDHGB6, PCDHGC3, PCLO, PDE9A, PDLIM4, PDLIM7, PHLDA3, PIGR, PIWIL1, PKD2, PLA2G4A, PLAC8, PLAU, PLCB4, PLEKHO1, PLK2, PLLP, PLTP, PMAIP1, PMEPA1, PMP22, PNMA2, PPP1R14D, PPP1R9A, PRF1, PRSS12, PRUNE2, PSMB9, PTGER2, PTPN13, PTPRD, PTPRM, PTPRO, PTPRS, PTPRU, QKI, QPRT, RAB27B, RAB3B, RAC3, RAI14, RAMP1, RAP1GAP, RARRES1, RASSF8, RBMS1, RBP1, RDX, RGL1, RGS4, RHOF, RNF43, RUBCNL, RUNX2, RUSC2, S100A4, SATB2, SCARA3, SCG2, SCN5A, SCNN1A, SECTM1, SELENBP1, SEMA7A, SERPINB5, SERPINE1, SERPINF1, SESN1, SGCE, SGK2, SIRPA, SKA1, SLC1A1, SLC1A3, SLC39A8, SLC43A3, SLC4A3, SLC4A4, SLC7A11, SLC9A2, SLC9A3, SLCO1B3, SMARCA1, SMO, SNAI2, SNPH, SORBS1, SPINK1, SPOCK1, SPON1, SPON2, SRPX, SRPX2, ST3GAL4, STAT1, STMN3, STRA6, SV2A, SYDE1, SYNC, SYNE1, SYNPO, SYT11, TAP1, TBC1D9, TCF4, TENM3, TFAP2A, TFCP2L1, TFF1, TFF3, TGFB1I1, TGFB2, THBS1, TIAM1, TIMP2, TIMP3, TLE2, TM4SF4, TMEM47, TNFAIP2, TNFRSF11B, TNNT1, TNS1, TNS4, TPM2, TPST1, TRIB2, TRIM29, TRPV2, TSPAN4, TSPAN6, TTC28, TUBB6, TUSC3, TYMS, UBE2L6, UCHL1, UGT1A8, UNC5B, UPK2, UST, VAV3, VGLL1, VGLL3, VIM, WASF3, WNT11, WNT7B, WWC2, WWTR1, XAF1, ZBTB7C, ZEB1, ZFHX4
